Source: Rummagene, which extracts columns of genes from supplementary tables. Genes are given as human symbols even where the study used another organism, and not in the table's order.

Genes (13): SMARCA2 SMARCB1 ARID1B MSH6 PMS2 MSH2 MLH1 SMARCA4 ARID1A CD274 SOX2 SALL4 TP53
Column: 12957_2022_Article_2847.nxml--Antibody
Caption: representative slides derived from formalin-fixed and paraffin-embedded (FFPE) tissue blocks for each of the 2**1**  Summary of antibody informationARID1AARID1BSMARCA2SMARCA4SMARCB1MSH2MSH6MLH1PMS2P53PD-L1SOX2SALL4CK-pan

Paper: PMC9721057
